Paper: PMC7921630
Gene lists read by software from the paper's tables and supplementary files (Rummagene). Names were converted to human gene symbols, whatever the organism studied; row order is not kept.

Column: cmar-13-1981.nxml--Gene
Caption: for all three pulmonary lesions (GeneseeqPrime) and genomic alterations among the lesions were compared (**Table 1**)  Genetic Alterations in the Three Adenoid Cystic CarcinomasPIK3R1LYNSPOPSETD2FBXW7MCL1DPYDERCC1ERCC2NQO1TYMS 6bpUGT1A1GSTT1
Genes (12): PIK3R1 MCL1 FBXW7 SPOP LYN GSTT1 ERCC2 SETD2 ERCC1 NQO1 DPYD UGT1A1
